Gene lists read by software from the paper's tables and supplementary files (Rummagene). Names were converted to human gene symbols, whatever the organism studied; row order is not kept.

Genes (49): PARS2, OVOL1, LIPT2, B4GAT1, XBP1, DNER, SLC44A4, FANCG, GAA, SAXO5, NR4A1, CLSTN3, MCM2, NGB, SPDEF, BGN, PPP1R37, MROH6, RTN4RL1, TENT5C, ARHGAP40, TMEM129, HSD17B2, BAIAP3, NAPRT, GPKOW, SERHL2, ZNF764, STARD5, SLC67A1, HDHD5, EPOR, SMPD2, GGTLC1, NR5A1, MUCL1, LRRC26, SMIM19, FA2H, FBP1, VSTM2L, RASD1, PAX7, FLYWCH1, TFF1, TPSAB1, OAS1, VWA1, PRODH
Column: ncrna-09-00066.nxml--DE-mRNAs_Up
Caption: DE-microRNAs regulated only five of the forty-nine upregulated DE-mRNAs, giving a correlation of 10% (**Table 5**)  Correlation between differentially expressed downregulated miRNAs (DE-microRNAs) and upregulated protein coding genes (DE-mRNAs) found in SKBR3 organoids cultureOAS1STARD5XBP1NAPRTNR4A1

Genes (70): MYCBP2, HIVEP2, CHD9, RC3H1, OLR1, DST, RASA2, POGZ, KTN1, VWDE, BRWD1, FAR1, HECTD1, PPM1B, RFX7, ANKRD36C, GABRE, SMCHD1, TAOK1, RIF1, MED13, SLC7A11, NIPBL, NBPF10, ANKRD28, TOP2B, DMXL1, TPR, VPS13C, NRP1, FNDC3B, ARHGAP11A, RABGAP1L, PHIP, TANC2, VPS13A, ANKRD10, MKI67, LPP, QSER1, ATXN1, CEP290, PHLPP2, NUFIP2, ZBTB38, NAP1L1, SP3, CLK4, ANKRD36, LRRC58, ATG14, KMT2C, TRPS1, IPMK, LCOR, EDEM3, GEN1, JMJD1C, MYO6, WNT5A, CDC42EP3, FOXO1, ZDHHC20, WNK1, BTBD7, USP34, HERC4, TGFB2, CCL2, MID1
Column: ncrna-09-00066.nxml--DE-mRNAs_Down

Genes (62): HIVEP2, CEMIP2, PUS7L, ATP6V1C2, TMEM128, KRABD1, ZDHHC20, CLK4, NPIPB15, FAM133B, ZFX, TMEM181, SP3, NAV2, LRRC37A, POGZ, EDEM3, ATXN1, PUM3, INTS6, RABGAP1L, CEP290, HECTD1, MYO6, NBPF10, MKI67, SMAD3, PHLPP2, WNK1, OR52N1, FMR1, ELF1, IPMK, PMEPA1, WNT5A, CCDC93, ICE1, FGD6, LRBA, TAS2R30, YAP1, LRRC58, NRP1, APPBP2, LCOR, NUFIP2, ASAP1, PPM1B, VPS13C, ACAP2, C2CD5, MID1, HOMER1, ATG14, BTBD7, CDC42EP3, TULP4, KTN1, SLC7A11, ANKRD10, KLF8, CARMIL1
Column: ncrna-09-00066.nxml--DE-mRNAs_Down_1

Genes (5): NAPRT, XBP1, STARD5, OAS1, NR4A1
Column: ncrna-09-00066.nxml--DE-mRNA_Up

Paper: PMC10661268
